Paper: PMC13712342
Gene lists read by software from the paper's tables and supplementary files (Rummagene). Names were converted to human gene symbols, whatever the organism studied; row order is not kept.

Column: mmc1.docx-0-GPCRs
Genes (35): GPR87 CXCR6 FFAR1 CASR ADORA3 F2R CX3CR1 APLNR CNR1 CCR6 PTGDR2 GLP1R ADRA2B CNR2 GPR68 MRGPRX2 SUCNR1 CXCR4 GPR84 GPR65 S1PR2 HCAR1 FZD2 PTGER2 TBXA2R FFAR3 AGTR1 ADORA2B S1PR1 MRGPRD CCR2 F2RL1 RXFP2 GPR176 PTGFR
